Paper: PMC10833550
Gene lists read by software from the paper's tables and supplementary files (Rummagene). Names were converted to human gene symbols, whatever the organism studied; row order is not kept.

Column: pntd.0011865.s001.xlsx-table_cicle_25_06_2023-Unnamed_1
Genes (29): JPH1, ATP1A2, ETS1, CCL20, ITPR2, IL12A, TGFB2, SLC12A6, VASN, CCL1, NUMB, INO80, CXADR, EIF4G2, SMAD7, MAP4K4, KIF21A, KIF3A, HTR2A, DNAL1, TPR, GABARAPL2, PDCD4, FAM3C, STC1, PLCE1, GABARAPL1, ESYT2, YWHAB
